Gene lists read by software from the paper's tables and supplementary files (Rummagene). Names were converted to human gene symbols, whatever the organism studied; row order is not kept.

Genes (962): AADAC AASDHPPT ABCA12 ABCB7 ABCG2 ABHD5 ABI1 ABT1 ACADM ACADSB ACE2 ACSL5 ACTL6A ACTR10 ACTR6 ACVR1 ACVRL1 ADA ADAM10 ADGRE1 ADGRF1 ADGRF5 ADGRL4 ADIPOQ AEBP2 AGA AGK AGPAT5 AGTRAP AIM2 AIMP2 AKR1A1 ALG11 ALG5 ALKBH1 ALKBH5 ALOX5 ALOX5AP AMN1 ANAPC5 ANAPC7 ANGPTL5 ANKMY2 ANXA7 AP3M1 AP3S2 AP5M1 APH1B APIP APMAP APP APTX ARF4 ARFIP1 ARHGAP18 ARHGAP25 ARHGDIB ARIH2 ARL1 ARL3 ARL4A ARL6IP5 ARMC1 ARMCX1 ARMCX6 ARRDC3 ASNSD1 ASPN ASTE1 ATAD1 ATG16L1 ATG7 ATL2 ATP5F1C ATP5PB ATP6AP2 ATP6V0E1 ATP6V1B2 ATP6V1C1 ATP6V1D ATRAID ATXN10 B2M B4GALT3 BBS9 BCAP29 BCAS2 BCHE BET1 BLZF1 BMX BTBD10 BTD BTN2A2 BUB3 BZW1 C11orf16 C1D C1GALT1C1 C2CD5 C2orf42 C3AR1 C4BPA C5orf15 CALHM5 CALR3 CALU CAMP CAP1 CAPZA1 CAPZA2 CASP12 CASP3 CASP6 CAT CBLN4 CBR4 CCDC126 CCDC138 CCDC160 CCDC90B CCL11 CCNC CCND3 CCNDBP1 CCNG1 CCNH CCNT2 CCRL2 CCT5 CD101 CD164 CD200 CD200R1 CD300LF CD36 CD40 CD44 CD46 CD58 CD59 CD96 CDC23 CDC42SE1 CDCA7 CDH26 CDK7 CDS2 CEACAM8 CEPT1 CFAP20 CFAP52 CFAP70 CFH CGRRF1 CHI3L1 CHMP5 CHST15 CIAPIN1 CIMAP3 CISD2 CITED1 CLCA1 CLDN10 CLDND1 CLEC12A CLEC3A CLEC4A CLEC5A CLIC1 CLIC4 CLK1 CLK4 CLNS1A CLP1 CNBP CNIH1 CNIH4 CNOT8 CNST CNTNAP2 COA1 COMMD10 COMMD7 COMMD8 COMMD9 COPB1 COPB2 COPS2 COPS3 COPS4 COPS5 COPS7A COPS8 COQ10B COQ3 COQ6 COX11 COX15 CPQ CPSF3 CRBN CRYZ CSGALNACT2 CSNK1A1 CTBS CTH CTSG CTSL CTSO CTSS CYP20A1 CYP26A1 CYYR1 DAZAP2 DCLRE1A DCN DCP2 DDC DDOST DDX47 DECR1 DEGS1 DENND10 DERA DERL2 DHRS7 DHRS7B DHRS9 DHX15 DIPK1A DLD DMAC1 DMAC2L DNAAF1 DNAJB14 DNAJB6 DNAJB9 DPH2 DUSP11 DYNLT5 EAPP ECD ECHDC1 EDEM2 EDNRB EED EFHC1 EIF2B3 EIF2D EIF2S1 EIF3E EIF4A2 EIF4A3 EIF4E ELF1 ELK3 ELOVL3 ELOVL7 ELP5 EMC2 EMC7 EMCN ENDOD1 ENOSF1 ENPP2 ENPP4 ENPP5 ENTPD1 EOLA2 EPM2AIP1 ERAL1 ERGIC2 ERI3 ERLIN1 ERMARD ERO1A ESAM ETFA ETFDH ETFRF1 EXOSC8 EXTL2 F8 FAABTP FAM120B FAM20B FAM221A FAM32A FARSB FASTKD1 FASTKD2 FASTKD3 FASTKD5 FBXL5 FBXO3 FBXO36 FBXO8 FCF1 FCGR1A FCGR2B FERMT1 FGF7 FGFR1OP2 FGL2 FPR2 FRY FRZB FSTL1 FUT1 FZD6 G3BP1 G3BP2 GABARAPL2 GABPA GABPB1 GABRA5 GBP7 GCA GCNT1 GCSAML GDI2 GEM GEMIN2 GET1 GFM1 GFM2 GGCX GHRL GIMAP4 GIMAP6 GJA5 GLA GLB1 GLCE GLIPR1L2 GLT8D1 GLUL GNAI3 GNPDA1 GOLGA7 GOLM2 GOLPH3L GOLT1B GON7 GPN1 GPN3 GPR34 GRAP GRPEL2 GSTA1 GSTM3 GTF2B GTF2H1 GTF2H2 GUCA1B GULP1 H2AC6 HACD3 HACL1 HADH HADHB HAT1 HBP1 HBS1L HCFC2 HCRTR2 HDHD2 HERPUD1 HEXA HIBADH HINFP HMGCLL1 HMGCR HMGN4 HNMT HNRNPF HNRNPK HPGD HSBP1 HSD11B1 HSD17B11 HSD17B12 HSD17B4 HSDL2 HSF2 HSPA13 HSPA14 HSPA8 HTR4 IDH1 IDH3A IFI16 IFI44 IFIT3 IFIT5 IFNAR1 IFNAR2 IFNGR1 IFT70A IGFBP3 IKZF5 IL1RAP IL33 ILF2 ILK IMMP2L ING3 INIP INSIG2 INTS12 INTS13 IRF2 IRF2BP2 ITGB1 ITM2A JAGN1 JKAMP KANSL2 KBTBD3 KCNJ2 KDELR3 KDR KIT KLF10 KLF3 KLHDC1 KLHL20 KLHL41 KLRD1 KLRF1 LACTB2 LAMP2 LAMTOR3 LBR LCP1 LDHA LDHB LEPR LEPROT LEPROTL1 LHFPL1 LHX8 LIN54 LMBR1L LMBRD1 LMO3 LRIF1 LRR1 LRRC40 LRRC4C LRRC66 LTA4H LTV1 LURAP1L LXN LYPLA1 LYPLAL1 LYSMD3 LYZ M6PR MAD2L1BP MAGED2 MAGEH1 MAMDC2 MANEA MAOA MAPRE2 MARS1 MAT2B MC3R MCCC1 MCEMP1 MDGA2 MDH1 MDH1B MEAK7 MED21 MED4 MEIS1 MEPE MESD METAP1 MFSD11 MGST3 MIA2 MICU1 MIS12 MMADHC MMRN1 MMUT MORC3 MORF4L2 MPZL2 MR1 MRM3 MRPL15 MRPL32 MRPL35 MRPL39 MRPL42 MRPL45 MRPL47 MRPL49 MRPS18C MRPS23 MRPS31 MSH2 MSMO1 MTAP MTERF1 MTFR1L MTHFD1 MTM1 MTMR6 MTO1 MUC15 MYBPHL MYCT1 MYNN N4BP2L2 NAIP NARS1 NCK1 NCSTN NDC1 NDUFA5 NDUFA9 NDUFAF1 NDUFB3 NDUFB5 NECAP1 NGDN NHLRC3 NIF3L1 NIPSNAP3B NKIRAS1 NMD3 NME7 NME9 NOL11 NONO NPM1 NPTN NPY1R NQO1 NRBF2 NSF NSL1 NTPCR NUP107 NUP35 NUP37 NUP85 OAS1 OAT OCIAD1 ODR4 OLR1 OMD ORC3 ORC4 ORC5 OSBPL6 OSCP1 OSER1 OSTC OSTF1 P2RX4 PAAF1 PAIP2 PAK1IP1 PARP2 PCCA PCMT1 PCNA PDCD10 PDCL PDE1C PDE4B PDGFD PDIA6 PDIK1L PECAM1 PEX11A PEX11B PEX2 PEX3 PFKFB4 PGGT1B PGK1 PHF5A PIGB PIGF PIGG PIGH PIGK PIGR PIP4P2 PLAT PLEKHG7 PLIN2 PLK4 PLPP1 PLRG1 PLS3 PLSCR1 PMPCB PMS1 PNRC2 POGLUT1 POGLUT2 POLR1C POLR2C POLR2D POLR3F PPARG PPHLN1 PPT1 PPWD1 PRCP PRDX3 PRELID3B PRKAA1 PRORP PROS1 PRPF18 PRPF4 PSAP PSEN1 PSMA1 PSMA3 PSMA5 PSMC2 PSMD10 PSMD13 PSMD6 PTAFR PTCD3 PTGS1 PTGS2 PTHLH PUDP PUS3 PYCR2 RAB11A RAB30 RAB33B RABEPK RAE1 RALB RAMAC RAP1B RAPGEF4 RBBP4 RBM18 RBM22 RBM45 RBM48 RBM4B RBM7 RCHY1 RDH11 REEP5 RERG RHBDD1 RIOK2 RIOK3 RIT1 RMI1 RNASE4 RNF114 RNF13 RNF34 RNF4 RNF41 RNFT1 RPA2 RPE RPF2 RPL7L1 RPN1 RPN2 RPP30 RPP40 RPUSD4 RSAD2 RSU1 RTCB S1PR1 SACM1L SAR1A SAR1B SARAF SARS1 SCAMP1 SCFD1 SCPEP1 SDCBP SDF2 SDHA SDHAF2 SDHB SDHD SEC22A SEC22B SELENOF SELENOK SELENOT SEPTIN2 SEPTIN7 SERPINA5 SERPINB5 SERPINB7 SERPINI1 SFRP4 SGCE SGPL1 SH2D1A SH3BGRL SH3BGRL2 SIAE SIGLEC10 SINHCAF SIRAL1 SKIC8 SLAMF6 SLC25A20 SLC25A43 SLC25A51 SLC27A2 SLC2A3 SLC30A2 SLC31A2 SLC33A1 SLC35A1 SLC35A5 SLC38A2 SLC38A6 SLC40A1 SLC50A1 SLC66A3 SLCO1B3 SLCO2A1 SMIM15 SMNDC1 SMPDL3A SMU1 SNAP23 SNAPC1 SNAPIN SNX2 SNX5 SOAT1 SOSTDC1 SPARCL1 SPATA17 SPCS1 SPCS2 SPCS3 SPOCK3 SPOP SPTLC1 SRGN SRP54 SRP9 SRPRB SRSF2 SRSF7 SS18 SSBP2 SSR1 STAMBP STK3 STOM STRAP STT3A STX3 STXBP3 SUCLA2 SUCLG2 SUMF1 SYPL1 TAF12 TAF1A TAF7 TAF9 TAF9B TANGO2 TAPBP TATDN3 TBC1D15 TBC1D23 TBCCD1 TBK1 TBPL1 TCEAL1 TCP1 TCP11L2 TEFM TEK TEKT1 TEX26 TEX30 TFAM TFB2M TFIP11 TFPI TGFB2 TGIF1 THAP1 THAP6 THYN1 TIGD1 TIMM17A TIMM21 TIMMDC1 TLR1 TM2D1 TM2D2 TM2D3 TM6SF1 TM9SF2 TMBIM6 TMCO1 TMED10 TMED2 TMED4 TMEM100 TMEM101 TMEM106B TMEM107 TMEM11 TMEM116 TMEM128 TMEM138 TMEM140 TMEM18 TMEM209 TMEM216 TMEM218 TMEM230 TMEM234 TMEM236 TMEM254 TMEM267 TMEM35B TMEM38B TMEM41B TMEM45A TMEM50A TMEM50B TMEM59 TMEM68 TMEM71 TMEM87A TMEM91 TMEM97 TMLHE TMTC3 TMX1 TMX2 TNFRSF11B TNFSF10 TNFSF18 TOM1L1 TP53INP1 TPK1 TRAPPC6B TRAT1 TRDMT1 TREM1 TRIM22 TRIM32 TRIM6 TRMT10C TRMT11 TRMT61B TSC22D1 TSFM TSG101 TSN TSNAX TSPAN2 TSPAN31 TSPAN6 TTC5 TTLL9 TUBE1 TVP23B TXNDC12 TXNDC15 TXNDC9 TYW2 UBA3 UBE2N UBE2Q2 UBE2W UBR7 UFD1 UGP2 UMPS UNC50 UPRT UQCRC2 UTP4 VDAC2 VDAC3 VMA12 VPS25 VPS26A VPS29 VPS45 VPS4B VSTM1 VTA1 WARS1 WDR12 WDR33 WDR44 WDR54 WDR75 WDR93 XG XRCC4 XRCC5 YIPF5 YPEL5 ZBED8 ZBTB3 ZBTB6 ZCCHC10 ZDHHC15 ZDHHC6 ZFP82 ZFYVE21 ZMPSTE24 ZNF146 ZNF207 ZNF214 ZNF224 ZNF230 ZNF250 ZNF322 ZNF345 ZNF350 ZNF410 ZNF416 ZNF566 ZNF571 ZNF577 ZNF614 ZNF620 ZNF627 ZNF671 ZNF684 ZNF7 ZNF701 ZNF749 ZNF805 ZNF83 ZNF841
Column: media-3.xlsx-Table_S3A-Unnamed_2
Caption: expressed (DE) genes belonging to enriched pathways of interest, for genes of interest in **Table S3**  Table S3: Complete lists of significantly differentially expressed gene sets of interest (including gene names, relative expression data, fold change and P values). Gene sets include: (A) 1,026 genes significantly up-regulated with COVID-19 vs Naive, (B) 65 “neutrophil degranulation” (R-HSA-6798695) genes significantly up-regulated during COVID-19, (C) 162 “neutrophil degranulation” (R-HSA-6798695) genes significantly up-regulated during COVID-19, (D) 1,109 genes significantly down-regulated with COVID-19 vs Naive, (E) 14 “collagen degradation” (R-HSA-1442490) genes significantly up-regulated during COVID-19, (F) 14 “Signaling by TGF-beta Receptor Complex” (R-HSA-170834) genes significantly up-regulated during COVID-19, (G) 86 genes significantly up-regulated with COVID-19 vs Naive only in Juvenile macaques, (H) 96 genes significantly down-regulated with COVID-19 vs Naive only in Juvenile macaques, (I) 97 genes significantly up-regulated with COVID-19 vs Naive only in Old macaques, (J) 160 genes significantly down-regulated with COVID-19 vs Naive only in Old macaques, (K) 97 genes significantly up-regulated by both COVID-19 and TB and (L) 76 genes significantly up-regulated by COVID-19 but down-regulated by TB

Genes (64): ACTR10 ADAM10 AGA ALOX5 ATG7 ATP6AP2 ATP6V1D B2M C3AR1 CAMP CAP1 CAT CD36 CD44 CD58 CEACAM8 CHI3L1 CLEC12A CLEC5A COMMD9 COPB1 CTSG CTSS DEGS1 DERA ENPP4 FGL2 FPR2 GCA GDI2 GLA GLB1 GOLGA7 HSPA8 IDH1 ILF2 LAMP2 LAMTOR3 LTA4H LYZ MCEMP1 NCSTN NHLRC3 OLR1 OSTF1 PECAM1 PIGR PRCP PSAP PSEN1 PSMA5 PSMC2 PSMD13 PSMD6 PTAFR RAP1B SCAMP1 SDCBP SLC27A2 SLC2A3 SNAP23 STOM XRCC5 YPEL5
Column: media-3.xlsx-Table_S3B-Unnamed_2

Genes (157): ABI1 ACTR10 ADAM10 AGA AIM2 ALOX5 ANAPC5 ANAPC7 APP ARIH2 ATG7 ATP6AP2 ATP6V0E1 ATP6V1B2 ATP6V1C1 ATP6V1D B2M BTN2A2 C3AR1 CAMP CAP1 CAPZA1 CAPZA2 CASP3 CAT CCL11 CD101 CD200 CD200R1 CD300LF CD36 CD40 CD44 CD46 CD58 CD96 CDC23 CEACAM8 CFH CHI3L1 CLEC12A CLEC4A CLEC5A COMMD9 COPB1 CTSG CTSL CTSO CTSS DEGS1 DERA EIF4A2 EIF4A3 EIF4E ENPP4 FBXL5 FCGR1A FCGR2B FGL2 FPR2 GBP7 GCA GDI2 GLA GLB1 GOLGA7 HNRNPF HSPA8 IDH1 IFI16 IFIT3 IFNAR1 IFNGR1 IL1RAP IL33 ILF2 IRF2 ITGB1 KLHL20 KLHL41 KLRD1 KLRF1 LAMP2 LAMTOR3 LCP1 LRR1 LTA4H LYZ MAOA MCEMP1 MTAP MUC15 NCK1 NCSTN NDC1 NHLRC3 NKIRAS1 NUP107 NUP35 NUP37 NUP85 OAS1 OLR1 OSTF1 PECAM1 PIGR POLR1C POLR3F PRCP PROS1 PSAP PSEN1 PSMA1 PSMA5 PSMC2 PSMD10 PSMD13 PSMD6 PTAFR PTGS2 RAE1 RAP1B RAPGEF4 RCHY1 RNF114 RNF34 RNF4 RNF41 RSAD2 S1PR1 SAR1B SCAMP1 SDCBP SEC22B SH2D1A SIGLEC10 SLAMF6 SLC27A2 SLC2A3 SNAP23 STOM TAPBP TBK1 TCP1 TLR1 TNFRSF11B TNFSF18 TRAT1 TREM1 TRIM22 TRIM32 TRIM6 UBA3 UBE2N UBE2W XRCC5 YPEL5
Column: media-3.xlsx-Table_S3C-Unnamed_2

Genes (1046): ABCA2 ABCD1 ABCF1 ABHD12 ABHD8 ABLIM3 ACADS ACAP3 ACIN1 ACTN4 ACVR2B ADAP1 ADCK5 ADGRL1 AEBP1 AFAP1 AFDN AFF1 AGAP3 AGPAT3 AGRN AHCYL1 AHNAK AHNAK2 AJAP1 AKAP13 AKAP17A AKAP8 AKAP9 AKNA AKT1S1 AKT2 ALKBH4 ALKBH7 ALMS1 AMOTL2 ANGPTL6 ANKLE2 ANKRD11 ANKRD18B ANKS6 ANP32B ANTKMT ANXA11 AP1B1 AP2A2 AP2S1 AP3D1 AP4E1 AP5Z1 APC APOE APOM ARAP1 ARAP2 ARFGAP1 ARFRP1 ARHGAP21 ARHGAP35 ARHGAP4 ARHGAP45 ARHGEF1 ARHGEF12 ARHGEF2 ARID4A ARL8A ARMC5 ARMC6 ARMH4 ARPC5L ARRDC1 ARRDC2 ARVCF ASH1L ASPG ASPSCR1 ATF5 ATG2A ATG4D ATP13A1 ATP13A2 ATP2A1 ATP5F1D ATP8B2 ATXN2L AURKAIP1 AXIN1 BABAM1 BAD BAHCC1 BAIAP2 BAP1 BAZ1B BAZ2A BCAR1 BCL2L2-PABPN1 BCL3 BCL7B BCL7C BCL9L BDP1 BICD2 BIN1 BMP1 BOD1L1 BOK BOP1 BPTF BRD4 BRD9 BRF1 BRMS1 BRWD1 BRWD3 C12orf43 C16orf95 C1orf122 CA11 CABIN1 CACTIN CALR CAMKK2 CATSPERQ CAVIN1 CC2D1A CCDC102A CCDC112 CCDC120 CCDC124 CCDC142 CCDC149 CCDC191 CCDC85B CCDC88B CCDC9 CCL20 CCM2 CCND1 CCNI CCNK CCNY CD248 CD276 CD81 CDAN1 CDC42BPA CDC42BPB CDC42BPG CDC42EP1 CDK10 CDK12 CDK2AP2 CDK5RAP2 CDKL5 CEBPD CECR2 CENPB CEP104 CEP131 CEP250 CEP350 CFAP410 CFD CHAF1A CHCHD10 CHD3 CHD4 CHD6 CHD7 CHD8 CHFR CHMP6 CHPF CHRD CIC CIZ1 CLCN7 CLIC3 CLIC5 CLIP1 CLSPN CLTA CLTB CLUH CNOT12 CNTLN COBL COL12A1 COL13A1 COL16A1 COL1A1 COL1A2 COL4A2 COL4A4 COL5A1 COL6A1 COL6A2 COL9A1 COLEC12 COPRS COPZ2 COX5A CPLANE1 CRACDL CRIP1 CRIP2 CSK CSNK1E CSRP1 CST3 CTDP1 CTDSPL CTIF CTSD CTSF CUEDC1 CUX1 CXCL3 CXXC5 CYGB CYP11A1 CYP21A2 CYTH2 D2HGDH DAAM2 DAP DAPK3 DAZAP1 DBN1 DBNL DCAF15 DCXR DDAH2 DDR1 DDX42 DDX46 DDX54 DECR2 DEK DENND3 DENND6B DGAT1 DGKZ DHX29 DHX37 DIAPH2 DLEC1 DLG3 DMPK DMTN DNAJB2 DNAJC1 DNAJC30 DNMT3A DOHH DPH1 DPP7 DPP9 DSP DST DTX2 DVL2 DYNC1H1 DYNC2I1 DYNC2I2 DYNLL2 DYRK1B DZIP1 ECHDC3 ECPAS EEA1 EEIG1 EFCC1 EFEMP2 EFHD2 EGFR EHD1 EHD2 EHMT1 EHMT2 EIF3A EIF4G1 EIF5B ELAVL1 ELN EMD EMID1 EML3 ENGASE ENTPD2 ENTR1 EP400 EPC1 EPHB3 EPN1 ERC1 EVC2 EVPL EXOC3L1 FAAP100 FAAP20 FAM120A FAM167A FAM174C FAM193B FAM20C FAM3A FAM50A FAM53B FAM89B FARP1 FBF1 FBL FBLIM1 FBP1 FBXL6 FBXW4 FBXW5 FCSK FERMT2 FEZ2 FGD3 FIZ1 FKBP10 FKBP2 FKBP4 FKBP8 FLNA FLNC FOSB FOSL2 FOXN3 FOXP1 FPGS FURIN FZD2 FZR1 GAB2 GABBR1 GADD45GIP1 GAK GALK1 GALNT2 GAMT GAR1 GAS2L1 GAS6 GBF1 GDNF GDPD5 GGA1 GHDC GIGYF2 GIPC1 GLI2 GLI4 GMEB2 GNA11 GNB2 GNL1 GOLGA2 GOLGA4 GOLGB1 GPAA1 GPATCH4 GPR137 GPT GRAMD1A GRIPAP1 GRK2 GSDMD GSE1 GSK3B GTF3C1 GUCY1A2 H2AJ H2AZ2 HCFC1 HDAC10 HDAC11 HDAC4 HDAC5 HDGF HDGFL2 HECTD3 HELLS HES1 HEXIM1 HGS HINT2 HIP1R HIVEP3 HMG20B HMGA1 HMGXB4 HNRNPAB HNRNPM HNRNPU HNRNPUL1 HOMER1 HPCAL1 HS3ST3B1 HSPB1 HSPB6 HSPBP1 HSPG2 HTT ID1 IER3 IGF2BP2 IGFBP2 IKBKG IL17RA ILF3 ILRUN INCENP INF2 INPP5A INTS1 IPO13 IRAK1 IRF3 IRF7 ITPK1 ITPR2 IWS1 JCAD JDP2 JMJD8 JMY JOSD2 JUND JUP KANK2 KANK3 KAZN KDELR1 KDM2A KDM4B KDM5A KHSRP KIAA0930 KIAA1217 KIF1A KIF1C KIF21A KIF5B KIFC3 KLF9 KLHDC4 KLHL25 KLHL26 KMT2C KMT2D KRT19 KRT7 KTN1 LAMB2 LAMB3 LARP1 LENG8 LHPP LIMCH1 LIMD2 LLGL2 LMNA LMNB2 LMOD1 LONP1 LPGAT1 LRCH4 LRP3 LRP5 LRRC14 LRSAM1 LSP1 LSR LTBP3 LTBP4 LTC4S LUC7L LUC7L3 LUZP1 LZTS2 MAB21L4 MACF1 MACO1 MACROD1 MADD MAF1 MAGI1 MAGI3 MAN1A2 MAP1LC3A MAP1S MAP2K2 MAP2K5 MAP3K11 MAP3K20 MAP3K5 MAP3K6 MAP4 MAP4K4 MAPK8IP1 MAPKBP1 MARCKS MARK2 MATK MAVS MAZ MBOAT7 MCF2L MCRIP2 MDN1 MECP2 MED13L MED16 MED25 MEGF6 MEN1 MEPCE METTL26 METTL9 MFSD12 MGAT1 MGAT4B MIB2 MICAL2 MICALL2 MID1IP1 MIGA2 MKI67 MLEC MMP14 MMP15 MMP23B MOB2 MORC2 MORC4 MPHOSPH8 MPND MPRIP MPST MRC2 MRFAP1 MROH1 MRPL28 MRPL54 MSRB2 MTA1 MTDH MTG2 MVB12A MVD MVP MXD4 MYBL2 MYH14 MYH9 MYO10 MYO18A MYO1C MYO1F MYO5C MYO9A MYRF MZT2B NACAD NAT14 NAV1 NBEAL1 NBEAL2 NCDN NCKAP5 NCKAP5L NCLN NCOR1 NDOR1 NDRG1 NDST1 NDUFAF8 NDUFV1 NECAB3 NECTIN2 NELFB NES NEURL3 NFATC1 NFATC4 NFE2L1 NFIC NFIX NFKBIA NFKBIL1 NHERF1 NHERF2 NIBAN2 NIN NIPBL NISCH NKAP NKD2 NOC2L NOC4L NOM1 NOP53 NOXA1 NPDC1 NPRL3 NR2F1 NR2F6 NR4A1 NSD2 NT5DC2 NTHL1 NUCLEOLIN NUDC NUFIP2 NUMA1 NUMBL NXN OGFR OPLAH OSBPL2 OTUD5 OTUD7B PACS1 PACSIN3 PAF1 PAK4 PALLD PALM PAPSS2 PARD3 PARD3B PARD6A PARP1 PBXIP1 PCBP1 PCBP3 PCBP4 PCED1A PCNT PCNX3 PCYT2 PDE4A PDLIM2 PELP1 PER1 PEX11G PEX26 PGAP6 PGF PGGHG PGLS PGP PHF14 PHF20L1 PHF21A PHIP PHKA2 PHLDB1 PHRF1 PICK1 PIGQ PIP4K2B PKDCC PKN1 PLA2G4B PLEKHA6 PLEKHG2 PLEKHG3 PLEKHH3 PLEKHM2 PLEKHO1 PLOD2 PLPPR2 PLXNA1 PLXNA2 PLXNB2 PMEPA1 PNPLA2 PNPLA6 PODN POGK POLD1 POLR1G POMT2 POU2F1 POU2F2 PPDPF PPFIA1 PPM1F PPM1G PPP1R13L PPP1R15A PPP1R37 PPP1R9B PPP4C PPP6R1 PPP6R2 PREX1 PRKAR1B PRKAR2A PRKCZ PRKD2 PROCA1 PRPF38B PRPF6 PRR14 PRRC2A PRRC2B PRRC2C PRSS22 PRX PTBP1 PTGER4 PTH1R PTMS PTOV1 PTPA PTPN11 PTPRD PURA PURB PXDN QSOX1 R3HDM4 RAB11B RAB11FIP1 RAB11FIP2 RAB15 RAB31 RAB34 RAB3IL1 RAB40C RABEP1 RABEP2 RABL6 RAD23B RADIL RALBP1 RALY RANGAP1 RASAL2 RASSF7 RB1CC1 RBCK1 RBM10 RBM17 RBM25 RBM42 RBPMS RECQL5 RELA RENBP REXO4 RFC1 RFNG RHOF RHOT2 RHPN1 RILPL1 RIN1 RIN3 RIPOR1 RIPOR3 RMND5B RNF10 RNF130 RNF187 RNF20 RNF213 RNF216 RNF44 RNPEPL1 ROCK1 ROCK2 RPH3AL RPL13 RPS6KA4 RRBP1 RTF1 RTKN RXRA SACK1E SAFB SAFB2 SAMD4B SAP25 SART1 SCAF1 SCAP SCARA3 SCNN1A SCNN1B SCT SDF2L1 SDF4 SELENOO SEMA3B SEMA4G SEPTIN8 SEPTIN9 SERBP1 SETD5 SF1 SF3A2 SFSWAP SH2D3A SH3BP1 SH3BP2 SH3GL1 SH3GLB2 SH3PXD2A SHARPIN SHKBP1 SIN3B SIPA1 SIRT6 SKIL SLAIN2 SLC12A4 SLC12A7 SLC12A9 SLC15A3 SLC22A31 SLC24A1 SLC25A1 SLC25A23 SLC25A25 SLC25A29 SLC2A8 SLC38A10 SLC4A2 SLC66A2 SLC7A1 SLX9 SMARCA4 SMARCC1 SMARCC2 SMG5 SMPD4 SMURF1 SNAPC4 SNED1 SNRNP70 SNX27 SNX29 SNX9 SOCS3 SOD3 SORBS3 SPAG9 SPG7 SPNS1 SPOCK2 SQSTM1 SREBF1 SREBF2 SRM SRRM2 SRRT SRSF11 SSBP4 SSC5D SSRP1 ST14 ST3GAL2 STAB1 STK11 STK11IP STK25 STK40 STUB1 STX4 SUGP2 SUN2 SUPT5H SUPT6H SURF6 SUSD2 SVIL SYN1 SYNE2 SYTL1 TAB1 TACC1 TAF3 TAOK2 TAOK3 TAX1BP3 TBC1D10C TBC1D16 TBC1D17 TBC1D22A TBL3 TCF7L1 TCIRG1 TCOF1 TDRD3 TEAD1 TECPR1 TECPR2 TEDC1 TELO2 TEPSIN TESK1 TFE3 TFEB THOP1 TIAM1 TIGAR TJAP1 TJP3 TLE3 TLN1 TMCC2 TMEM102 TMEM160 TMEM175 TMEM203 TMEM205 TMEM259 TMEM63B TMEM8B TMIE TNFAIP2 TNFRSF14 TNIP1 TNIP2 TNK2 TNNC1 TNRC6C TNS1 TOM1 TOMM40 TOP1MT TOPBP1 TPR TRABD TRADD TRAF7 TRAPPC5 TRIM28 TRIM41 TRIM56 TRIM72 TRIOBP TRIP6 TRIR TSC2 TSC22D4 TSLIG3C TSPYL2 TSR3 TTC3 TTLL11 TUBGCP6 TULP4 TUSC1 TXNDC11 TYK2 UBAP2 UBE2J2 UBE2Q1 UBN2 UBP1 UBR4 UBTF UBXN6 UNC13D UNC93B1 UPF2 UPF3A UPK3B UROS USP20 USP48 VAC14 VARS1 VASN VASP VEGFA VIM VPS18 VPS51 VPS9D1 WASF2 WASHC1 WASL WDR55 WDR74 WDR81 WDTC1 WFIKKN1 WIPF2 WNK1 WNK4 WWC1 WWC2 WWC3 YAP1 YJU2 YKT6 YLPM1 YPEL3 YWHAH ZBTB22 ZBTB4 ZBTB42 ZBTB7A ZBTB7C ZC3H12A ZC3H18 ZC3H3 ZC3H6 ZC3H7B ZDHHC1 ZDHHC8 ZER1 ZFAND3 ZFP36 ZGPAT ZNF106 ZNF219 ZNF276 ZNF318 ZNF358 ZNF384 ZNF395 ZNF414 ZNF444 ZNF512B ZNF524 ZNF579 ZNF581 ZNF593 ZNF598 ZNF609 ZNF668 ZNF787 ZNRF1 ZNRF3 ZSWIM9 ZYX
Column: media-3.xlsx-Table_S3D-Unnamed_2

Genes (14): COL12A1 COL13A1 COL16A1 COL1A1 COL1A2 COL4A2 COL4A4 COL5A1 COL6A1 COL6A2 COL9A1 FURIN MMP14 MMP15
Column: media-3.xlsx-Table_S3E-Unnamed_2

Genes (13): CCNK FURIN MEN1 NCOR1 PARD3 PARD6A PARP1 PMEPA1 PPP1R15A PRKCZ SKIL SMURF1 STUB1
Column: media-3.xlsx-Table_S3F-Unnamed_2

Genes (78): ABHD17B ADAM17 ADRB1 AMMECR1L ATIC AXL BMP3 CCL5 CD47 CD74 CEP192 CXCL10 CYB561A3 DLL4 DTX3L EFCAB11 ERAP1 FAM111A FAM199X FGD2 FOXJ3 GGA2 GNAQ GRAMD2B GZMB HDAC1 HSH2D IFIT1 IFIT2 IL6R INTS4 IST1 KBTBD2 L3MBTL3 LGALS8 LILRA2 LIN7C LMAN2L MAPRE1 MAX METTL17 MMAA MS4A4E MX1 MX2 NRAS NRIP1 P4HA3 PEX13 PPP1R2 PPP3CA PPP6R3 PTPN4 RAB37 RAP1GDS1 RELL1 RGS7 RIN2 SCIMP SH2B3 SLC71A2 SRPK2 ST6GAL1 STPG2 SUMF2 SUV39H2 TANK TCEANC TCTN3 TDRD12 TLR2 TMC7 TMEM37 TWSG1 USP18 WBP1L YWHAG ZNF707
Column: media-3.xlsx-Table_S3G-Unnamed_2

Genes (85): ABCA7 ALOX15 AP5B1 AREG ATAD3A ATOH8 BMP8A CAVIN3 CBR1 CCDC107 CCDC97 CDC37 CHERP CIAO3 CNTN3 COMTD1 COPE CXCL14 DES DGCR6L ECSIT EFNB1 EGFL7 FADS2 FAM167B FLYWCH2 FRMD3 FUOM GADD45G GET4 GPS1 GRIN2C HEBP2 IGFBP6 JMJD4 LSM4 LTB MBLAC1 MICU3 MRPS26 MSLN MT-ATP6 MT-ND1 MT-ND4 MYOCD NAPRT NEFL NR4A2 NT5C3B NUDT16 PAOX PKN3 POLD4 POLE4 PPP1R14A PRSS16 PTP4A3 PTPMT1 RANBP1 RPS15 RRAS RSPO1 SCAND1 SEC61B SEPTIN5 SERPINF1 SFI1 SGF29 SIVA1 SLC27A6 SLC39A13 SLC52A2 SPAG7 TBCB THAP7 TMED1 TMPRSS9 TP53I13 TRIP10 TSPO U2AF1 UBXN1 UCHL1 ZFHX4 ZNF511
Column: media-3.xlsx-Table_S3H-Unnamed_2

Genes (89): ABCE1 ADGRF1 AIG1 AKR1B10 ANG ANGPTL5 ANKMY2 BTBD3 BTF3L4 C11orf16 CCDC90B CCL11 CDS2 CHORDC1 CHST4 CLEC3A CNTNAP2 COQ6 CTHRC1 CTSL DHRS7 DNAAF1 DPH3 DYNLT5 ECHDC1 EDIL3 EIF3E EIF5A2 EMC7 ENPP3 ERGIC2 ERLEC1 ESAM FAAH2 FABP4 FAM3D FCER1A FMOD FUT2 GEM GEMIN2 GSKIP GYG1 HMGN4 HPGD HYAL2 IQCC MAOA MEPE MTAP MTERF3 MUC15 NKIRAS1 NUCB2 PCCA PDIA3 PLAT POGLUT2 POLR3F PPOX PRSS23 PSMD13 RERGL RSPH9 SEC13 SERPINB7 SFT2D1 SKP1 SLC31A1 SLC44A4 SLC4A1 SMIM15 SPAAR SPATA17 SRSF7 SSBP2 STMN2 TAF9 TEKT1 THNSL1 TMEM14A TNFSF18 TOM1L1 TUBE1 TXNDC12 UGT8 ZFAND1 ZNF14 ZNF571
Column: media-3.xlsx-Table_S3I-Unnamed_2

Genes (155): AFF4 ANKRD26 APC AQP5 ARHGEF12 B4GALT2 BRD4 CAMK1D CAVIN1 CD2AP CDC42EP1 CDK6 CDKL5 CEP295 CHD8 CIC CKAP4 CMTM3 COL4A3 CREBBP CTDNEP1 CYP2D6 DDR1 DNMT1 DTX1 ECPAS EFHD2 ENTREP1 EP400 ERICH1 FAM110B FAM133A FAM193A FAM89B FHOD1 FILIP1 FMNL3 FNBP4 FOXA2 FOXP4 GNAI2 GUCY1A2 HBEGF HCFC1 HDGF HIP1R HNRNPD HOMER1 IFNGR2 IQSEC1 ITPK1 ITPR3 ITSN2 JUN KMT2B KPNB1 LARP4B LMTK2 LONRF3 LPIN2 LRRC45 LRRFIP1 MACO1 MAGI3 MARF1 MED13L MED25 MEPCE MIB1 MISP MORC2 MYO1B MYO5A MYRF NCKAP5 NCOR2 NFKBIE NIPBL NSD2 NSD3 NUMA1 PABPC4 PAK2 PARP1 PHF10 PHF20L1 PLCB2 POLR1A POU2F1 PPTC7 PRR5 PTP4A2 PTPN1 PTPN18 PYGO2 R3HDM4 RB1CC1 RBM47 REPIN1 RERE RNF44 ROCK1 RRP1 RXRB SCARA3 SEC16A SH3GL3 SH3GLB2 SHB SHISA4 SKI SLC15A3 SLC16A3 SLK SMAD9 SMARCD3 SMURF1 SON SOX4 SPOCK2 SPPL3 SRC SRGAP2 SRSF4 SSRP1 SYNGR3 TAF10 TAOK1 TAOK3 TBCD THRA TIAM1 TIGAR TMEM203 TNRC6C TOP1 TRIM41 TRIM44 TRIM8 TRPM4 TTYH3 UBQLN4 UPF2 UTRN VASP VEGFA VPS13C WASF2 WDFY2 WIPI2 ZBTB22 ZBTB7A ZDHHC14 ZNF503 ZNRF3
Column: media-3.xlsx-Table_S3J-Unnamed_2

Genes (94): ABI1 ACSL5 ADGRE1 AGA AGTRAP AIM2 AKR1A1 ALOX5AP ARF4 ARHGAP25 ATP6V1B2 B2M C3AR1 CASP12 CCRL2 CD40 CD44 CDC42SE1 CDCA7 CHI3L1 CLEC12A CLEC4A COPB2 COX15 CPQ CTBS CTSS DERL2 DHRS9 EDEM2 EED ERO1A FCGR1A FCGR2B FPR2 G3BP1 GBP7 GCNT1 GIMAP4 GLA GNPDA1 HEXA IFNAR2 KCNJ2 KIT LCP1 LRR1 M6PR MARCHF1 MARS1 NAIP NARS1 NECAP1 NHLRC3 NONO NSF OAS1 P2RX4 PDIA6 PIGR PPT1 PRCP PRPF4 PSAP PSMA3 PSMA5 PTAFR RNF114 RNF34 RNF4 RNFT1 RTCB SCPEP1 SDHAF2 SDHB SERPINB5 SGPL1 SH2D1A SLAMF6 SLC31A2 SLC38A6 SMPDL3A SOAT1 SRGN STT3A TAPBP TEFM TLR1 TM6SF1 TMEM140 TNFRSF11B TRDMT1 VDAC2 WARS1
Column: media-3.xlsx-Table_S3K-Unnamed_2

Genes (74): ACADSB ACVRL1 ADGRF5 ADGRL4 ARL3 ARMCX1 ARRDC3 BBS9 BCHE BMX CD36 CD46 CLEC3A CLIC4 CLK1 CLK4 CNOT8 CNST DDX47 DECR1 EDNRB EIF4A2 EMCN ERI3 ESAM FAM120B FAM221A FGF7 FRY GABARAPL2 GJA5 GLT8D1 GULP1 HPGD ILK KDR KLHDC1 LEPR LRRC4C LURAP1L MAGEH1 MAMDC2 MAOA MCCC1 MEIS1 MMUT MYCT1 NDUFA9 NQO1 OMD PECAM1 PIGG PLPP1 PLS3 POGLUT2 PRPF18 RAB33B RAPGEF4 RNASE4 S1PR1 SGCE SLCO2A1 SPARCL1 SPTLC1 TCP11L2 TEK TGFB2 TMEM100 TMEM236 TOM1L1 TSC22D1 TSPAN2 ZNF322 ZNF7
Column: media-3.xlsx-Table_S3L-Unnamed_2

Paper: PMC7418717
